Paper: PMC11430310
Source: Rummagene, which extracts columns of genes from supplementary tables. Genes are given as human symbols even where the study used another organism, and not in the table's order.

Column: biomimetics-09-00572.nxml-Table_5-Fun
Genes (10): ATP5PF, F10, F11, F12, F2, F3, F5, F7, F8, F9
